Paper: PMC11214206
Source: Rummagene, which extracts columns of genes from supplementary tables. Genes are given as human symbols even where the study used another organism, and not in the table's order.

Column: 12935_2024_3416_MOESM1_ESM.docx-0-Gene_name
Genes (11): GPX4, HMGCS1, HMGCR, SREBF2, MVK, ACACA, AKT1, LDLR, FADS2, FASN, SCD
